Source: Rummagene, which extracts columns of genes from supplementary tables. Genes are given as human symbols even where the study used another organism, and not in the table's order.

Genes (6): MPG, NEIL1, NEIL2, SMUG1, TDG, UNG
Column: 1471-2407-6-243.nxml--Gene
Caption: primers were designed using the genomic sequence for each gene [9] in conjunction with Primer**3**  Sequences of primers and PCR conditions used to screen BER genesGeneNTHL1NEIL1NEIL2MPGTDGUNGSMUG1

Genes (7): MPG, NEIL1, NEIL2, NTHL1, SMUG1, TDG, UNG
Column: 1471-2407-6-243.nxml--Unnamed_0
Caption: primers were designed using the genomic sequence for each gene [9] in conjunction with Primer**3**  Sequences of primers and PCR conditions used to screen BER genesGeneNTHL1NEIL1NEIL2MPGTDGUNGSMUG1

Paper: PMC1624846
